Gene lists read by software from the paper's tables and supplementary files (Rummagene). Names were converted to human gene symbols, whatever the organism studied; row order is not kept.

Genes (26): ANGPTL4 ANKRD1 ATF3 BDKRB2 CCN1 DIXDC1 DUSP1 EGR1 EPHA2 EVA1B GDPD4 GLDC HCN2 HELZ2 INHBA ITPKA LIF MX1 NEURL1 NFKBIA NME1 SQSTM1 SYT13 TNFRSF11B TP73 ZNFX1
Column: pone.0133450.s003.xlsx-Sup2-Supplement_Table_2_Differentially_expressed_genes_between_comparisons_in_the_knockdown_data_set
Caption: pairwise comparisons under either overexpression or knockdown conditions (Fig 3A and 3D; S1 and **S2**)  Differentially expressed genes between comparisons in the knockdown data set.(XLSX)  Click here for additional data file

Genes (7): CDH5 COL8A1 MYC NOTUM NXPH2 PPL PRKCQ
Column: pone.0133450.s003.xlsx-Sup2-Unnamed_6

Genes (17): ANGPTL4 ANKRD1 ATF3 BDKRB2 CCN1 DUSP1 DUSP5 DUSP8 EGR1 EPHA2 HELZ2 INHBA LIF MCL1 NFKBIA SQSTM1 TNFRSF11B
Column: pone.0133450.s003.xlsx-Sup2-Poly_I_C_activation_common_DEGs

Genes (13): ABCB10 ASNSD1 COL8A1 EYS FGFBP1 KCNJ6 MYC NXPH2 OASL TNIP3 TRANK1 USH2A ZNFX1
Column: pone.0133450.s003.xlsx-Sup2-Unnamed_16

Genes (37): AFAP1L2 ALB ANGPTL4 BDKRB2 CCL4 CCN1 CLC CXCL8 DTX2 DUSP5 EGR1 F3 FAH FAS HAS2 HELZ2 HGD INHBA LIF MAP3K5 MARCKSL1 MX1 MXRA8 NFKBIA PPDPFL RELT SH3BP5 SQSTM1 STC2 SYTL2 TF TIMP3 TNFRSF10B TNFRSF11B TTPA VNN1 ZDHHC20
Column: pone.0133450.s002.xlsx-Sup1-Supplement_Table_1_Differentially_expressed_genes_between_comparisons_in_the_overexpression_data_set
Caption: from four pairwise comparisons under either overexpression or knockdown conditions (Fig 3A and 3D; **S1**)  Differentially expressed genes between comparisons in the overexpression data set.(XLSX)  Click here for additional data file

Genes (18): CDH12 CLDN18 EBF1 FOLH1 FOXP4 HELZ2 IGFBP5 IL17REL IRF7 LMOD1 LY6E MX1 MYC NIBAN1 PARP9 TBC1D1 USP53 ZNFX1
Column: pone.0133450.s002.xlsx-Sup1-Unnamed_6

Genes (67): ANGPTL4 ATF3 BDKRB1 BDKRB2 BIRC2 CCL19 CLIC2 CMPK2 CMTR1 COL9A3 CXCL12 DHX58 DTX3L DUSP5 EIF2AK2 EPSTI1 GASK1B HAS2 IFIH1 IFNB1 IRF1 IRF8 ITGB3 IYD KCNE1 LY6E MCL1 MITD1 MOB3C MOV10 MX1 NAMPT NFKBIA NFKBIZ NLRC5 NMI OASL OGFR PARP12 PFKFB3 PHF11 PIGA PLK3 PNRC1 RELT RFFL RIPK2 SAMHD1 SCNN1D SLC2A6 SLC38A5 SMCHD1 SNX10 STAT1 TGM2 THBS1 TIMP3 TMPRSS2 TNFRSF10B TNFRSF11B TPST2 TRAF1 TRAFD1 TRANK1 TRIM25 ZC3HAV1 ZNFX1
Column: pone.0133450.s002.xlsx-Sup1-Poly_I_C_activation_common_DEGs

Genes (108): ADAR ALB APAF1 APOB ATP10A ATP8A1 B2M B4GALNT4 BIRC2 C1S CAMKK2 CASP7 CCL4 CLDN18 CMPK2 CMTR1 CNP COMMD8 DENND2D DHX58 DTX3L DUSP6 EFHD1 EIF2AK2 EPSTI1 F3 FAM149A FBN3 FGB FGG FMR1 FOLH1 FRMD3 GAS6 GC GIP HGD IFI27L2 IFI35 IFIH1 IGF2BP3 INHBB IRF1 IRF7 IRF8 ITGB3 KAZN KCNJ5 LY6E MITD1 MOV10 MSX2 MX1 NAMPT NANP NBN NFKBIZ NLRC5 NMI NR4A3 NRXN3 NT5C3B OASL OGFR PARP12 PARP9 PATL2 PHF11 PIGA PIM3 PNRC1 PON2 PRMT8 PXK RAG2 RBM43 RHOC RNF19B SAMHD1 SDC4 SLBP SLC46A2 SMCHD1 SNX10 STAT1 STOML1 TAP1 TAP2 TBC1D1 TF TIPARP TJP2 TLR3 TMEM168 TMPRSS2 TNFRSF1B TNFRSF8 TOR4A TOX3 TRAFD1 TRANK1 TRIM25 USP53 YPEL5 ZC3HAV1 ZDHHC4 ZNF804A ZNFX1
Column: pone.0133450.s002.xlsx-Sup1-Unnamed_16

Paper: PMC4505898
